Paper: PMC3897614
Gene lists read by software from the paper's tables and supplementary files (Rummagene). Names were converted to human gene symbols, whatever the organism studied; row order is not kept.

Column: v1.xml-Table_1-Gene_Symbol
Genes (6): PLXNB1, FOXP1, TBR1, RELN, NRXN1, GRIN2B
